Paper: PMC12112302
Source: Rummagene, which extracts columns of genes from supplementary tables. Genes are given as human symbols even where the study used another organism, and not in the table's order.

Column: ijms-26-04897.nxml-Table_2-Gene
Genes (40): ACO2, C1QBP, CBX7, CCDC102B, CCDC70, CCN4, CINP, DYNC2H1, EPS8L1, ERCC1, GJB4, GOSR2, HNF1A, IFNA6, IL12B, KEAP1, KRTAP22-2, LCP1, MEP1A, MLEC, MMP11, MMP2, MNT, NEXMIF, PACSIN2, PCSK5, PDE2A, PRKCZ, PRTN3, PSMD5, RIN3, RPS16, SAXO1, SGTA, SHROOM3, SLC7A2, TEKT4, TMEM239, XBP1, YKT6

Column: ijms-26-04897.nxml-Table_3-Gene
Genes (96): AMY2A, ANKH, ATG13, ATP6V1D, B4GALT1, BHLHE40, BRSK2, BTBD16, C2, C3orf22, CADM1, CARD6, CCNA1, CLEC16A, CLTCL1, CNTNAP4, COQ6, COX7A1, CPA6, CRIP1, CTLA4, DEPDC7, DGCR6, DSC3, ENOSF1, F7, FADD, FHOD1, FOXF1, GABRB3, GBA1, GCGR, GP9, GPR146, GRID2IP, HIKESHI, HK1, HNRNPA1, JAZF1, KPNB1, L1TD1, L2HGDH, LIN28B, LRRC20, LRRN2, MAGEB1, MECP2, MKNK1, MSX1, MTREX, NELFB, NMT2, NSUN4, NT5C2, NWD1, OR10AD1, PADI3, PAQR6, PDIA6, PGBD1, PIMREG, PLK1, POLDIP2, PXMP4, RBM24, REX1BD, RPL26, RTL5, S100B, SCAMP5, SEC61A1, SHISAL2A, SHROOM3, SLC35D2, SNRNP200, SNX8, SPRR2E, STPG2, TBC1D3B, TBL2, TK1, TM4SF1, TMEM154, TMEM178A, TMEM178B, TMEM207, TMEM92, TMX3, TNFRSF19, TRIM7, TRPV4, TTC27, TXNDC8, VGLL3, ZSCAN25, ZSCAN26
